Paper: PMC7312837
Gene lists read by software from the paper's tables and supplementary files (Rummagene). Names were converted to human gene symbols, whatever the organism studied; row order is not kept.

Column: ijms-21-03757.nxml--RBP
Caption: in PH through their actions in RNA metabolism, including transcription, RNA splicing, and stability (**Table 1**)  Role of RBPS in pulmonary hypertensionSFPQPTBP1SRSF2HF related splicing factor(s)ZFC3H1HuRTLR3
Genes (5): SFPQ, TLR3, SRSF2, PTBP1, ZFC3H1
